Paper: PMC11181640
Gene lists read by software from the paper's tables and supplementary files (Rummagene). Names were converted to human gene symbols, whatever the organism studied; row order is not kept.

Column: 12872_2024_3972_MOESM1_ESM.docx-1-Supplementary_Table_2_The_details_of_10_hub_circRNAs_3
Genes (10): AKR1C3, ANO5, CXCL5, DOCK1, ENC1, IGF2BP3, LAMB1, NRG1, PYGL, TBC1D12
